Gene lists read by software from the paper's tables and supplementary files (Rummagene). Names were converted to human gene symbols, whatever the organism studied; row order is not kept.

Genes (2344): AASDHPPT, ABCA5, ABCA6, ABCD3, ABHD12, ABHD13, ABHD14B, ABHD3, ABHD4, ABI3, ABTB1, ABTB2, ACAD11, ACAD9, ACADVL, ACAT2, ACBD5, ACCS, ACD, ACHE, ACKR3, ACOT2, ACOT7, ACOT8, ACSL3, ACSL5, ACTR1B, ACTR3B, ACYP1, ACYP2, ADAR, ADARB2, ADAT2, ADCY4, ADD3, ADGRE5, ADPGK, ADPRM, ADPRS, ADRM1, AFF1, AGAP2, AGAP3, AGL, AGO1, AGPAT3, AGPAT4, AGRN, AHCYL1, AHNAK, AICDA, AIFM1, AIM2, AIMP1, AIMP2, AK2, AKAP1, AKAP11, AKAP13, AKAP8, AKIRIN2, AKR1A1, AKR7A2, ALAS1, ALDH1B1, ALDH2, ALDH5A1, ALDH8A1, ALDOA, ALG1, ALG14, ALG3, ALKBH2, ALKBH7, ALMS1, ALS2, ALYREF, ANAPC16, ANG, ANGEL1, ANGEL2, ANGPTL6, ANKIB1, ANKLE1, ANKMY1, ANKRD10, ANKRD23, ANKRD28, ANKRD29, ANKRD52, ANKZF1, ANP32A, ANXA2, ANXA2R, ANXA4, ANXA7, AP1B1, AP1M1, AP1S1, AP2A1, AP2B1, AP3B1, AP4B1, APEX2, APH1A, APOL2, APOL3, APPBP2, APRT, APTX, AQP9, ARF4, ARFGAP3, ARHGAP17, ARHGAP30, ARHGAP31, ARHGEF1, ARHGEF6, ARHGEF7, ARID4B, ARIH1, ARK2N, ARL2, ARL4A, ARL5B, ARL6, ARMC8, ARMCX3, ARRB1, ARRB2, ARRDC1, ARRDC2, ARSG, ASAH1, ASAH2B, ASB9, ASF1A, ASF1B, ASPHD2, ASPM, ASTN2, ASXL2, ATAD1, ATAD2, ATAD3A, ATAD3B, ATE1, ATF2, ATF3, ATG14, ATG16L2, ATG4A, ATG4C, ATG9A, ATL3, ATMIN, ATOSA, ATOX1, ATP10D, ATP11C, ATP1B1, ATP2A2, ATP2C1, ATP5F1A, ATP5F1D, ATP5F1E, ATP5IF1, ATP5MC2, ATP5ME, ATP5MG, ATP5MJ, ATP5MK, ATP5PF, ATP6V0A1, ATP6V1C1, ATPAF1, ATRAID, ATXN10, ATXN3, AUNIP, AURKA, AUTS2, AZIN1, B3GALT6, B3GLCT, B4GAT1, BABAM1, BAG1, BANF1, BANP, BBS9, BBX, BCAR1, BCAT2, BCCIP, BCKDHB, BCL7C, BCL9, BCO1, BECN1, BEND4, BEST1, BET1, BHLHE22, BID, BIRC5, BIRC6, BKGD, BLCAP, BLK, BLMH, BLOC1S2, BLOC1S6, BLTP1, BLTP3A, BMAL2, BMF, BMPR2, BMS1, BORCS6, BPHL, BPNT2, BPTF, BRD10, BRI3BP, BRIX1, BRMS1, BTAF1, BTBD3, BTG3, BTN2A1, BTN3A1, BTN3A3, BUB3, BUD13, C12orf57, C12orf60, C18orf54, C19orf25, C19orf44, C19orf47, C19orf53, C1QBP, C1QTNF6, C1orf159, C1orf52, C21orf58, C2CD2, C2orf92, C3orf18, C9orf40, CA13, CA2, CACNB3, CAD, CALCOCO2, CALHM2, CAMK2D, CAMK2G, CAMKK2, CAMLG, CAMSAP1, CAPN2, CAPRIN1, CAPS, CARD14, CARNMT1, CASP7, CAST, CAT, CBL, CBR1, CBX3, CBX7, CCDC107, CCDC110, CCDC14, CCDC150, CCDC167, CCDC18, CCDC184, CCDC186, CCDC24, CCDC28B, CCDC50, CCDC66, CCDC78, CCDC85B, CCDC88B, CCDC88C, CCND1, CCND3, CCNE1, CCNF, CCNI2, CCNL1, CCNT1, CCPG1, CCR7, CCT4, CCT5, CD164, CD22, CD244, CD274, CD300A, CD320, CD38, CD40, CD46, CD52, CD55, CD69, CD74, CD79B, CD82, CD83, CD96, CDC16, CDC25A, CDC25B, CDC42EP2, CDC42EP4, CDC42SE2, CDC45, CDC50A, CDC6, CDCA2, CDCA8, CDK1, CDK10, CDK13, CDK17, CDK2, CDK5RAP1, CDK5RAP3, CDKN1A, CDKN2D, CDKN3, CDR2, CDT1, CELF1, CEMIP2, CENPE, CENPM, CENPO, CENPP, CENPV, CENPW, CENPX, CEP135, CEP152, CEP44, CEP55, CEP70, CEP95, CERS2, CERT1, CES4A, CFAP68, CFAP73, CFAP97, CHAC2, CHD1, CHD6, CHIC1, CHL1, CHLSN, CHMP2A, CHMP4B, CHMP4C, CHMP5, CHPF, CHSY1, CIAO2A, CIITA, CILK1, CIRBP, CISH, CKAP2, CKLF, CLBA1, CLCN6, CLCN7, CLDN14, CLDN15, CLDN20, CLDN22, CLEC2D, CLK1, CLK3, CLK4, CLMB, CLPP, CLSTN1, CLTB, CLUH, CLUL1, CLYBL, CMC2, CMPK2, CMSS1, CNBP, CNIH1, CNKSR3, CNN3, CNNM4, CNOT8, CNST, COA3, COA5, COA6, COMMD1, COMMD4, COMMD8, COMT, COMTD1, COPG1, COPRS, COPS6, COQ3, COQ8B, COQ9, CORO1B, COX14, COX20, COX4I1, COX6B1, CPEB3, CPM, CPSF1, CPTP, CPXM1, CREBL2, CRELD1, CREM, CRIP3, CRLF3, CROT, CRY1, CSE1L, CSNK1A1, CSNK1D, CSNK1E, CSNK2A3, CSRNP1, CSTF2, CSTPP1, CTC1, CTDNEP1, CTDP1, CTIF, CTNNAL1, CTNND1, CTR9, CTSS, CTTN, CUEDC2, CUL4A, CWC22, CXorf38, CYB5R3, CYB5R4, CYBC1, CYP2R1, CYP2U1, CYRIB, CYS1, CYTH2, CYTH4, CYTIP, CZIB, D2HGDH, DAP3, DAZAP1, DAZAP2, DBF4, DBF4B, DBNDD1, DBNL, DCAF4, DCLRE1B, DCPH1, DCTN1, DCXR, DDB1, DDHD2, DDI2, DDN, DDX17, DDX28, DDX39A, DDX42, DDX56, DDX60, DDX60L, DELE1, DENND1A, DENND1B, DENND4A, DEPDC1B, DERL2, DESI1, DESI2, DFFA, DGAT1, DGKA, DGKE, DHCR7, DHFR2, DHRS12, DHRS7B, DHX15, DHX34, DHX40, DHX58, DHX8, DIAPH3, DIDO1, DIP2B, DKC1, DLAT, DLGAP4, DLGAP5, DMAC1, DMPK, DNAH1, DNAJB5, DNAJC17, DNAJC2, DNAJC21, DNAJC3, DNAJC7, DNAL1, DNPH1, DNTTIP1, DOCK11, DOCK2, DOCK8, DOLPP1, DPAGT1, DPH2, DPH5, DPM3, DR1, DRAM1, DRC4, DSCC1, DTNBP1, DTX3, DTYMK, DUSP10, DUSP22, DUT, DVL2, DYNC1LI2, DYNC2I1, DYNLRB1, DYRK1A, DYRK1B, DZANK1, E4F1, EBF1, EBI3, EBP, ECD, ECHDC1, ECI2, ECSIT, EDEM1, EDF1, EDRF1, EED, EEF1B2, EEIG2, EFR3A, EGR3, EIF1AX, EIF2AK1, EIF2AK2, EIF2B3, EIF3B, EIF3M, EIF4A1, EIF4G1, EIF4G2, EIF4G3, EIF5, EIF5A2, EIF5B, EIF6, ELF1, ELMOD2, ELP6, EMC2, EME2, EMG1, EMID1, EMILIN2, EMP3, ENAM, ENDOD1, ENDOG, ENO3, ENSA, ENTPD4, ENTREP1, EOGT, EP300, EPB41, EPB41L5, EPDR1, EPG5, EPHA10, EPN2, EPS8, EPSTI1, ERAL1, ERCC1, ERCC2, ERCC5, ERCC6L2, ERGIC3, ERI3, ERICH1, ERICH5, ERLEC1, ERN1, ERO1B, ERP44, ESAM, ESCO1, ESF1, ETAA1, ETFB, ETNK1, ETV3, ETV4, ETV6, EVA1B, EVI2A, EXO1, EXO5, EXOC8, EXOSC2, EXOSC4, EXOSC7, EZH1, F12, F13A1, FAAP20, FAHD1, FAIM, FAM107B, FAM135A, FAM174B, FAM199X, FAM204A, FAM20B, FAM53B, FAM76A, FAM81A, FANCB, FANCE, FARP2, FASTKD3, FASTKD4, FBL, FBLN5, FBN1, FBXO10, FBXO11, FBXO30, FBXO32, FBXO34, FBXO5, FBXW7, FBXW9, FCER2, FCGR2B, FCRL5, FCRLB, FDPS, FDX1, FEM1B, FEM1C, FGD2, FGF11, FGFR4, FGL2, FHIP2A, FIG4, FIP1L1, FIS1, FKBP3, FKBP4, FLAD1, FLI1, FLNA, FN3KRP, FNBP4, FNDC3B, FOXK1, FOXK2, FRS2, FRYL, FTSJ1, FTSJ3, FUBP3, FUOM, FUT4, FXYD2, FXYD5, FYRD1, FYTTD1, FZD1, GAB1, GADD45B, GALK1, GALK2, GALNT10, GALT, GAPT, GAR1, GATA3, GATAD1, GATAD2A, GATB, GBP1, GBP3, GCC1, GCHFR, GCNT1, GCSAM, GDF15, GDI1, GEMIN6, GEMIN8, GET3, GFPT1, GGA3, GGCX, GHITM, GINS3, GLCE, GLG1, GLRX3, GLS2, GLT8D1, GM2A, GMDS, GMFG, GMPR, GMPR2, GNA15, GNAL, GNG2, GNG7, GNPNAT1, GNS, GOLGA1, GOLT1B, GOPC, GORAB, GORASP2, GOSR2, GPATCH4, GPATCH8, GPBP1, GPBP1L1, GPKOW, GPN2, GPR15, GPR155, GPR174, GPR180, GPR65, GPR68, GPS1, GRAMD1A, GRIPAP1, GRK5, GRWD1, GSAP, GSE1, GSN, GSS, GSTP1, GSTZ1, GTF2F2, GTF3C4, GTPBP10, GTSF1L, GUCY1B1, GYPC, GYS1, H1-2, H2AC6, H2AZ2, HAAO, HACD3, HAPSTR1, HASPIN, HAT1, HAUS1, HAX1, HBEGF, HBP1, HDAC1, HDDC2, HDDC3, HDGF, HDGFL2, HEBP1, HELB, HELZ2, HENMT1, HERC6, HERPUD2, HES1, HES6, HEXB, HEXIM2, HEY1, HGD, HGS, HIPK2, HIVEP1, HIVEP2, HJURP, HM13, HMBOX1, HMBS, HMCES, HMGA1, HMGB1, HMGB2, HMGXB3, HMGXB4, HMMR, HNRNPA2B1, HNRNPC, HNRNPF, HNRNPH1, HNRNPH2, HNRNPM, HNRNPU, HNRNPUL2, HOOK1, HOXC4, HPS1, HPS4, HS1BP3, HSD17B10, HSD17B14, HSH2D, HSP90B1, HSPA13, HSPA8, HSPH1, HTATSF1, HUWE1, HYAL2, HYLS1, IARS1, ICAM1, ICE1, IDH2, IDH3B, IDS, IER5, IFFO1, IFI16, IFI44, IFI44L, IFI6, IFIH1, IFIT2, IFIT5, IFITM2, IFNAR1, IFT20, IGHMBP2, IGIP, IKZF2, IKZF3, IL10RA, IL10RB, IL15, IL15RA, IL18BP, IL1A, IL1R1, IL1RAP, IL21R, IL2RB, ILF3, IMPDH1, INCENP, ING4, INO80, INO80D, INPP5A, INPP5E, INSR, INTS13, INTS14, INTS6, IP6K1, IPCEF1, IQCC, IQSEC1, IQUB, IRAK2, IRAK3, IRAK4, IRF2, IRF2BP2, IRF2BPL, IRF3, IRF5, IRS1, ISG20, ISOC1, ISY1, ISYNA1, ITFG2, ITGAE, ITGAL, ITGB4, ITM2A, ITPA, ITPR2, ITPRID2, ITPRIP, IZUMO4, JDP2, JMJD1C, JMY, JRK, KAT2A, KAT2B, KAT6A, KAT6B, KCNK5, KCNK6, KCNN4, KCNQ5, KCTD21, KDM3B, KDM4B, KDM5A, KDM6A, KDM6B, KDSR, KIAA1217, KIF11, KIF16B, KIF18A, KIF1C, KIF21A, KIF21B, KIF2A, KIF3A, KIF4A, KIF5B, KLF10, KLF11, KLF6, KLHDC3, KLHL17, KLHL24, KLHL36, KMT2C, KRABD2, KRCC1, KRIT1, KYAT1, KYAT3, L3HYPDH, L3MBTL4, LAMP2, LAMTOR1, LAMTOR2, LAMTOR3, LAMTOR4, LAMTOR5, LANCL2, LAP3, LAPTM5, LARS2, LASP1, LAT2, LDLRAD2, LEF1, LETMD1, LFNG, LGALS1, LGALS9, LGALSL, LIG4, LIN54, LMO7, LMTK3, LNPEP, LNX2, LONP1, LPAR2, LPAR6, LPCAT4, LRCH1, LRFN1, LRP2BP, LRP8, LRRC20, LRRC3, LRRC37B, LRRC40, LRRC4B, LRRC51, LRRC59, LRRC61, LRRC69, LRRC8A, LRRC8D, LRRK1, LRRN2, LRSAM1, LSM10, LSM3, LSM4, LSM5, LTB4R, LTN1, LUC7L, LUC7L3, LY86, LYAR, LYRM4, LYRM7, LYSMD2, MAD1L1, MADD, MAGED1, MALT1, MANEA, MANEAL, MANF, MAP1S, MAP2K2, MAP3K1, MAP3K2, MAP3K20, MAPK1IP1L, MAPK8IP3, MAPK9, MARCHF6, MARCHF9, MARCKSL1, MARK3, MARS1, MARS2, MAST3, MATN1, MAVS, MBD2, MBD5, MBLAC1, MBNL2, MBNL3, MBTPS2, MCL1, MCM10, MCM3, MCM4, MCM7, MCM8, MCMBP, MCOLN2, MCTP2, MDFIC, MDGA1, MEA1, MECP2, MECR, MED10, MED12, MED23, MED7, MED8, MEGF8, MEGF9, MEI1, MELTF, MEN1, METTL13, METTL22, METTL23, METTL4, METTL8, MFHAS1, MFN2, MFSD6, MFSD6L, MFSD8, MGAT2, MGAT3, MGAT5, MGST2, MICAL1, MICU1, MID1IP1, MIF4GD, MIGA2, MINAR1, MINPP1, MIPEP, MIS18A, MISFA, MKLN1, MKNK2, MLST8, MLX, MMAB, MMD, MMGT1, MNX1, MOGS, MON1B, MORF4L1, MOSPD2, MPDU1, MPHOSPH10, MPHOSPH9, MPLKIP, MPP7, MPV17, MRFAP1L1, MRFAP1L2, MROH1, MRPL11, MRPL13, MRPL14, MRPL15, MRPL16, MRPL17, MRPL18, MRPL19, MRPL20, MRPL21, MRPL22, MRPL24, MRPL27, MRPL3, MRPL34, MRPL35, MRPL37, MRPL39, MRPL46, MRPL47, MRPL55, MRPL58, MRPS12, MRPS2, MRPS31, MRPS6, MRPS7, MSI2, MSL3, MSRB1, MSS51, MTA2, MTCH2, MTDH, MTERF3, MTF1, MTFR2, MTLN, MTMR14, MTR, MTTP, MUL1, MUTYH, MVB12B, MYBL2, MYC, MYD88, MYH9, MYO18A, MYO9B, N4BP1, N4BP2L1, NAA20, NAA25, NAA35, NAA38, NAALADL1, NAF1, NAGLU, NAIF1, NAMPT, NANS, NAPSA, NARS1, NAT14, NAT9, NAXE, NCAPD2, NCAPG, NCKAP1L, NCOA2, NCOA3, NCOA5, NCOR1, NDC80, NDEL1, NDUFA12, NDUFA13, NDUFA8, NDUFAF2, NDUFAF8, NDUFB1, NDUFB2, NDUFB3, NDUFB4, NDUFS1, NDUFV1, NECAB3, NEIL1, NEIL3, NEK2, NEK6, NELFA, NELFCD, NEMP1, NENF, NET1, NETO1, NEUROG2, NFATC2IP, NFE2L2, NFIC, NFS1, NFX1, NFYB, NGRN, NHLRC2, NID1, NIPA2, NIPSNAP3A, NIT1, NKAP, NKIRAS1, NKTR, NLRC3, NME1, NME3, NME9, NNT, NOA1, NOAZFP, NOD2, NOL7, NOP10, NOP2, NOP9, NOTCH1, NPC2, NPHP1, NPHP4, NPM3, NPRL3, NR3C1, NRAS, NRDC, NSDHL, NSMCE1, NSMCE2, NT5DC1, NT5DC2, NT5E, NTAQ1, NUCLEOLIN, NUDCD2, NUDT1, NUDT13, NUDT2, NUDT22, NUDT7, NUF2, NUFIP2, NUMB, NUP153, NUP188, NUP210, NUP35, NUP58, NUP85, NUP98, NUS1, NXF1, OAS1, OAS2, OAS3, OCRL, OGFR, OGFRL1, OGG1, OGT, OPN3, ORMDL2, OS9, OSBPL3, OSBPL7, OSGEP, OSTF1, OTUB1, OTUD1, OTUD6B, OVGP1, OXSM, P2RX4, P2RY10, PABPC1L, PABPC3, PAF1, PAICS, PAIP2, PAK1IP1, PAK2, PAN3, PANX1, PAQR6, PARD3, PARL, PARP14, PARP2, PARP3, PARPBP, PARS2, PBRM1, PBX4, PCBP2, PCED1A, PCLAF, PCMT1, PCMTD1, PCNA, PCNT, PDCD2L, PDCD6IP, PDE4B, PDE6B, PDE8A, PDHX, PDIA4, PDLIM1, PDLIM5, PDP1, PDRG1, PDS5B, PDSS1, PEPD, PER1, PEX14, PFDN2, PFKL, PGAM5, PGBD4, PGLS, PGM3, PGP, PGRMC1, PHACTR4, PHB1, PHB2, PHC3, PHF11, PHF12, PHF14, PHF23, PHF3, PHF6, PHIP, PI4K2A, PI4K2B, PIAS1, PIAS2, PICALM, PIF1, PIGF, PIGK, PIGN, PIGQ, PIH1D1, PIK3C2B, PIK3R1, PIK3R5, PIM1, PIM2, PIN4, PKIG, PKM, PLA1A, PLA2G6, PLAAT4, PLAGL1, PLAGL2, PLBD2, PLCB2, PLCG2, PLD1, PLEC, PLEK, PLEKHA2, PLEKHB2, PLEKHF2, PLEKHG2, PLEKHG7, PLEKHH3, PLEKHM2, PLEKHN1, PLK1, PLPP1, PLXNB2, PMAIP1, PML, PMVK, PNOC, PNPLA7, PNPLA8, POLA2, POLB, POLD2, POLD4, POLE2, POLH, POLR1F, POLR2G, POLR2I, POLR2K, POLR3E, POLR3F, POLR3GL, POLR3H, POLR3K, POMT1, POP4, POP5, POU2F2, PPFIBP2, PPIA, PPIG, PPIH, PPM1B, PPM1F, PPM1G, PPOX, PPP1R13L, PPP1R15B, PPP1R26, PPP1R3C, PPP1R3E, PPP2CA, PPP2CB, PPP2R5B, PPP2R5C, PPP3CA, PPP4R1, PPP6C, PQBP1, PRADC1, PRDM1, PRDX5, PRELID3A, PRG4, PRKAG2, PRKCSH, PRKD2, PRMT6, PRNP, PROCA1, PRPF18, PRPF19, PRPF38A, PRPF38B, PRPSAP1, PRR11, PRR7, PRRG4, PRXL2C, PSD4, PSENEN, PSMA7, PSMB2, PSMB4, PSMB6, PSMB7, PSMC4, PSMC5, PSME1, PSME4, PSMG3, PSMG4, PSPC1, PTAFR, PTBP3, PTCD2, PTGES2, PTK2B, PTOV1, PTPA, PTPMT1, PTPN2, PTRH2, PTRHD1, PUM2, PURA, PURB, PUS1, PUSL1, PWWP2A, PWWP2B, PWWP3A, PYCARD, PYROXD1, QDPR, QKI, QNG1, QSER1, QSOX2, R3HDM1, RAB11FIP2, RAB21, RAB24, RAB33A, RAB5A, RAB6A, RAB9A, RAB9B, RAD23A, RAD51, RAE1, RAI1, RALB, RALGAPA2, RALGPS1, RALGPS2, RANBP2, RANBP3, RAP1GDS1, RAP2A, RAP2C, RAPGEF2, RAPGEF5, RAPGEF6, RARS1, RASAL3, RASGRP1, RASSF1, RB1, RBBP5, RBBP6, RBBP8, RBL2, RBM14, RBM18, RBM19, RBM22, RBM28, RBM4, RBM47, RBM5, RCBTB1, RDH14, REL, RELA, RELCH, RENBP, RER1, RERE, RETREG3, REX1BD, REXO1, RFC3, RFC4, RFESD, RFK, RFX2, RFXANK, RGCC, RGS10, RGS3, RHBDF2, RHNO1, RHOBTB2, RHOQ, RIC1, RIC8B, RIGI, RIMS3, RIOK1, RIOK3, RIPOR1, RIPPLY3, RLN1, RMI1, RNASEH2A, RNASEK, RNASEL, RNASET2, RNF122, RNF135, RNF138, RNF169, RNF187, RNF19A, RNF207, RNF213, RNF220, RNF34, RNF38, RNF6, RNPC3, RNPEP, RO60, ROGDI, RP9, RPL13, RPL17-C18orf32, RPL22, RPL23A, RPL27A, RPL29, RPL32, RPL34, RPL36, RPL36A, RPL37, RPL37A, RPL39L, RPL41, RPL5, RPL6, RPL7A, RPP25L, RPP38, RPS11, RPS15, RPS24, RPS6KA2, RPS6KA3, RPS6KB2, RPS6KC1, RPSA, RPUSD3, RRAGA, RRP36, RRP9, RSAD2, RSBN1L, RSPH3, RSPH9, RSRC2, RSRP1, RSU1, RTF2, RTL8A, RTN3, RTN4, RUBCN, RUBCNL, RUNX1, RUNX3, RUVBL1, RYK, S100A4, S100A6, S100PBP, S1PR4, SAA1, SAC3D1, SACK1D, SACK1G, SAMD10, SAMD4B, SAMD9, SAMD9L, SAP30L, SASS6, SBNO1, SCAF11, SCAND1, SCARB1, SCCPDH, SCFD2, SCIMP, SDF2, SDHAF1, SDHAF2, SDR39U1, SEC14L1, SEC24A, SEC24B, SEC63, SEH1L, SEM1, SEMA4C, SENP5, SENP7, SENP8, SEPSECS, SEPTIN1, SEPTIN9, SERF2, SERINC1, SERINC2, SERPINB8, SERTAD2, SETBP1, SETDB1, SETDB2, SF3A2, SF3B1, SF3B5, SFI1, SFMBT1, SGCA, SGMS1, SGMS2, SGPP2, SGSM2, SH2D5, SH3BP1, SH3PXD2A, SH3YL1, SHANK2, SHFL, SHISA5, SHOC2, SIDT1, SIDT2, SIGMAR1, SIN3B, SIRAL1, SIRAL2, SIT1, SIVA1, SKIC8, SKIL, SLA2, SLAMF1, SLAMF7, SLC10A7, SLC12A2, SLC16A13, SLC16A3, SLC16A5, SLC16A7, SLC23A3, SLC25A1, SLC25A10, SLC25A11, SLC25A16, SLC25A17, SLC25A25, SLC25A28, SLC25A3, SLC25A39, SLC25A4, SLC25A43, SLC26A2, SLC26A6, SLC27A1, SLC27A5, SLC29A1, SLC29A2, SLC35B3, SLC35D2, SLC35E4, SLC37A1, SLC38A1, SLC38A2, SLC39A11, SLC39A3, SLC41A3, SLC44A1, SLC44A2, SLC49A4, SLC4A2, SLC4A7, SLC50A1, SLC5A3, SLC61A1, SLC68A1, SLC7A6, SLC9A7, SLCO5A1, SLF2, SLK, SLU7, SLX4, SLX4IP, SMAD7, SMAD9, SMAP1, SMC1A, SMC2, SMCR8, SMIM12, SMIM19, SMIM29, SMPD4, SNAP47, SNAPC3, SNAPC4, SNAPC5, SNAPIN, SNF8, SNIP1, SNN, SNRNP25, SNRNP35, SNRNP70, SNRPA, SNRPB, SNRPD2, SNU13, SNX10, SNX11, SNX17, SNX2, SNX4, SNX5, SNX8, SOCS4, SON, SORBS3, SORL1, SOX9, SPACDR, SPAG1, SPAG9, SPAST, SPATA13, SPATA2, SPATA6L, SPATS2L, SPCS3, SPDYA, SPG21, SPINT1, SPOPL, SPRY1, SPRY2, SPRY4, SPTLC1, SPTLC2, SRR, SRRM5, SRSF10, SRSF3, SRSF5, SRSF7, SSH1, SSR1, SSR2, SSRP1, ST3GAL2, ST3GAL3, ST6GAL1, ST7, ST8SIA4, ST8SIA5, STAMBPL1, STAP1, STARD3, STAT1, STAT2, STEAP3, STIM1, STIP1, STK10, STK16, STK17B, STK24, STK36, STMN1, STOML2, STRN, STX11, STX16, STX2, STX3, STX5, STXBP2, STXBP5, SUCLG1, SUCO, SUGP2, SUMO3, SUN1, SUPT4H1, SURF2, SURF6, SVBP, SWI5, SWT1, SYBU, SYK, SYNE3, SYNGR1, SYNM, SYT11, TADA3, TAF12, TAF1A, TAF1D, TAF5, TAF7, TAFAZZIN, TANK, TAOK3, TAPBPL, TAPT1, TATDN3, TAX1BP3, TBC1D17, TBC1D22A, TBC1D22B, TBC1D9, TBC1D9B, TBK1, TBX19, TBX6, TCIRG1, TCP11L2, TDP1, TDP2, TDRD7, TEFM, TENT2, TET3, TEX2, TEX9, TFAP2E, TFB2M, TFEB, TGFBR3, TGFBRAP1, TGIF1, THAP6, THAP7, THEM6, THOC1, THOP1, THRAP3, THSD1, THYN1, TIA1, TIAL1, TICAM1, TICRR, TIGD2, TIMM21, TIMM8B, TIPRL, TJAP1, TJP2, TK1, TLK1, TLR1, TM7SF2, TM9SF3, TMA16, TMED5, TMED7, TMED8, TMEM109, TMEM117, TMEM120B, TMEM123, TMEM126B, TMEM127, TMEM131L, TMEM134, TMEM138, TMEM140, TMEM141, TMEM14B, TMEM150A, TMEM167A, TMEM168, TMEM177, TMEM181, TMEM186, TMEM208, TMEM238, TMEM245, TMEM259, TMEM263, TMEM267, TMEM268, TMEM38A, TMEM42, TMEM43, TMEM63B, TMEM64, TMEM79, TMEM86B, TMPRSS3, TMTC4, TMUB2, TMX4, TNFAIP8, TNFRSF11A, TNFRSF13B, TNFRSF17, TNFRSF8, TNFRSF9, TNFSF10, TNFSF13B, TNIK, TNK2, TNRC6B, TNRC6C, TOM1, TOM1L2, TOMM34, TOP6BL, TOR1A, TOR1AIP1, TOR1AIP2, TOX2, TP53, TP53I3, TPCN2, TPD52, TPMT, TPST1, TRA2B, TRAF4, TRAF5, TRAK1, TRANK1, TRAPPC1, TRAPPC2L, TRAPPC8, TRIAP1, TRIM13, TRIM21, TRIM22, TRIM33, TRIM38, TRIM44, TRIM46, TRIM52, TRIM56, TRIM6, TRIM65, TRIO, TRIP11, TRIP13, TRIP4, TRIP6, TRIT1, TRMT112, TRMT13, TRMT2A, TRPS1, TRUB1, TSC22D2, TSC22D3, TSEN15, TSFM, TSNAX, TSPAN10, TSPAN12, TSPAN33, TSPAN4, TSPO, TSPYL5, TSR2, TSSC4, TSTD1, TTC1, TTC7A, TTI1, TTK, TUBB4B, TUBE1, TUBG1, TUFM, TUG1, TULP4, TUT7, TXN2, TXNDC12, TXNDC17, TXNDC5, TXNDC9, TYK2, TYSND1, TYW5, U2AF2, U2SURP, UBA52, UBAP1, UBAP2L, UBB, UBE2C, UBE2D2, UBE2J1, UBE2K, UBE2L6, UBE2T, UBE2Z, UBE3D, UBL5, UBL7, UBN1, UBN2, UBQLN1, UBQLN2, UBR3, UBXN1, UCKL1, UCN, UEVLD, UGGT1, UHMK1, UHRF2, ULK4, UMPS, UNC119B, UNC13D, UNK, UPF1, UPF2, UQCC5, UQCR10, UQCRB, UQCRQ, USF2, USP15, USP16, USP22, USP25, USP32, USP36, USP38, USP45, USP53, USP6NL, USPL1, UTP11, UTP14A, UTP20, UTP3, UTRN, UVSSA, UXT, VAMP1, VAMP5, VAMP8, VASH2, VBP1, VCPIP1, VEGFA, VGLL4, VIM, VLDLR, VPS11, VPS13A, VPS13C, VPS25, VPS36, VPS41, VPS4B, VPS72, VSTM4, VWCE, WASHC2C, WASHC4, WASL, WBP4, WDFY4, WDR13, WDR18, WDR24, WDR4, WDR44, WDR45B, WDR53, WDR59, WDR62, WDR7, WDR76, WDR97, WIPF1, WNT10A, WRN, WRNIP1, WSB1, XAF1, XPO4, XPR1, XRCC2, XRCC4, XRCC5, XRN1, XYLB, YIPF5, YJU2B, YLPM1, YME1L1, YWHAB, YWHAG, ZBED4, ZBED5, ZBED8, ZBTB20, ZBTB33, ZBTB34, ZBTB38, ZBTB39, ZBTB41, ZBTB42, ZBTB45, ZBTB5, ZBTB7A, ZC3H12A, ZC3H12D, ZC3H18, ZC3HAV1, ZC3HAV1L, ZC3HC1, ZCCHC17, ZCCHC18, ZCWPW1, ZCWPW2, ZDHHC13, ZDHHC16, ZDHHC17, ZDHHC2, ZDHHC8, ZFAND3, ZFAT, ZFC3H1, ZFP3, ZFP36L1, ZHX2, ZKSCAN2, ZKSCAN8, ZMAT3, ZMAT5, ZMIZ2, ZMPSTE24, ZMYM5, ZNF101, ZNF106, ZNF12, ZNF134, ZNF146, ZNF181, ZNF207, ZNF214, ZNF215, ZNF22, ZNF225, ZNF226, ZNF232, ZNF239, ZNF256, ZNF264, ZNF266, ZNF275, ZNF280C, ZNF283, ZNF30, ZNF304, ZNF316, ZNF319, ZNF32, ZNF326, ZNF329, ZNF333, ZNF34, ZNF350, ZNF354C, ZNF394, ZNF404, ZNF407, ZNF41, ZNF418, ZNF430, ZNF431, ZNF432, ZNF441, ZNF446, ZNF507, ZNF511, ZNF524, ZNF529, ZNF543, ZNF567, ZNF57, ZNF579, ZNF585A, ZNF598, ZNF606, ZNF616, ZNF629, ZNF677, ZNF682, ZNF687, ZNF692, ZNF699, ZNF70, ZNF700, ZNF74, ZNF740, ZNF75A, ZNF75D, ZNF77, ZNF772, ZNF783, ZNF784, ZNF792, ZNF800, ZNF804A, ZNF81, ZNF821, ZNF83, ZNF830, ZNF831, ZNF84, ZNF878, ZSCAN16, ZSCAN21, ZW10, ZWILCH, ZXDA, ZXDC
Column: 41467_2019_13762_MOESM18_ESM.xlsx-Supplementary_Data_15-Unnamed_12
Caption: FastQTL. The significant concordant interactions identified from this analysis are provided in Supplementary Data **15**  Supplementary Data 15

Genes (9): ACCS, BCR, LDHC, LIAT1, MXRA7, OGDHL, SIRAL2, SLFN5, SYNGR1
Column: 41467_2019_13762_MOESM13_ESM.xlsx-Supplementary_Data_10-Output_of_gene_enrichment_analysis_across_the_largest_networks_with_FUMA
Caption: with LDHC are enriched for the mitochondrion organisation (hypergeometric test FDR = 8.3 × **10**)  Supplementary Data 10

Genes (1248): AAK1, AARS1, ABCA6, ABHD14A-ACY1, ABI1, ABLIM1, ACAT2, ACOT8, ACOT9, ACOX1, ACP1, ACSM3, ACSS1, ACTN1, ACTN4, ACTR1B, ACVR1, ADAM9, ADAR, ADAT1, ADCK5, ADD1, ADD3, ADIPOR2, ADK, ADPGK, ADPRM, ADRM1, AFF4, AGPAT4, AGPAT5, AGTRAP, AIFM2, AIMP2, AJUBA, AKAP13, ALDOA, ALKBH1, ALYREF, AMACR, AMD1, AMER1, AMN1, AMPD3, ANAPC11, ANK2, ANKRA2, ANKRD10, ANKRD13A, ANKRD16, ANKRD29, ANKS1A, ANO9, ANP32A, ANXA11, AP1AR, AP1G2, AP2S1, AP4E1, APEH, APEX1, APH1A, APRT, AQP9, ARF1, ARFGEF1, ARHGAP17, ARHGAP20, ARHGAP24, ARHGAP9, ARHGDIB, ARHGEF39, ARHGEF7, ARID5A, ARIH1, ARL14EP, ARL2, ARMC12, ARMCX1, ARRDC1, ARRDC2, ARSD, ARSG, ARTN, ASB7, ASB9, ASH2L, ASPHD2, ASTN2, ASXL1, ATF1, ATMIN, ATN1, ATOH7, ATP13A2, ATP13A3, ATP1A1, ATP2A2, ATP2B4, ATP5ME, ATP5MG, ATP5MJ, ATP5PF, ATP6V0B, ATP6V1D, ATP6V1E2, ATRAID, ATXN2, AURKB, AUTS2, AVP, AXIN1, B3GLCT, B3GNT4, B4GALT2, BABAM1, BACH2, BAIAP2L1, BAIAP2L2, BBS7, BBX, BCAP29, BCAS3, BCCIP, BCL2L11, BCO1, BIN3, BIRC3, BMP2, BNIP1, BPHL, BPNT2, BRD3OS, BRPF3, BTLA, BTN3A3, C12orf57, C12orf75, C12orf76, C1GALT1C1, C1orf122, C1orf162, C1orf174, C1orf52, C1orf74, C21orf91, C22orf39, C5orf34, C5orf47, C6orf58, C6orf62, C9orf40, CA13, CAAP1, CAB39L, CACNB2, CACYBP, CALB2, CALM3, CAMK2G, CANT1, CAPN1, CARMIL1, CASP2, CAV1, CBLL1, CBX5, CC2D1B, CCDC138, CCDC28B, CCDC47, CCDC97, CCL28, CCM2, CCND2, CCNG1, CCNL2, CCNY, CCNYL1, CCPG1, CCT7, CD1C, CD200R1, CD244, CD274, CD320, CD38, CD40, CD79A, CD82, CD83, CD86, CD96, CDAN1, CDC14A, CDC16, CDC25A, CDC25C, CDC42, CDC42BPA, CDCA5, CDCP1, CDK19, CDK2, CDK5R1, CDKN2D, CDRT4, CDV3, CEMIP2, CETN2, CFHR5, CGGBP1, CHAC2, CHCHD6, CHMP2A, CHRM2, CHTOP, CIMAP1B, CLASP1, CLBA1, CLCN6, CLCN7, CLEC4C, CLIP3, CLK3, CLN5, CLPTM1L, CLSTN1, CLTC, CMC2, CMIP, CMPK2, CMTR1, CNBP, CNDP2, CNIH4, CNNM2, CNNM4, CNPPD1, CNPY2, CNTN2, COA6, COA7, COL26A1, COMMD10, COPG1, COPS2, COPS3, COPS4, COPS5, COPS8, COQ2, COQ5, COQ6, COQ9, COX6B1, COX6C, CR1, CRAMP1, CRKL, CRTC3, CRYAB, CRYZL1, CSE1L, CSF1R, CSNK1G2, CSNK2A1, CSTF1, CSTF3, CSTPP1, CTC1, CTNNBIP1, CTNNBL1, CTSB, CWC27, CXCL12, CYB561D2, CYBC1, CYBRD1, CYP20A1, CYP27B1, CYP2J2, CYP2U1, CYP7B1, CYTH1, CYTH2, D2HGDH, DACT1, DALRD3, DAP, DAZAP2, DCAF12L1, DCP1A, DCPH1, DCTD, DCTN1, DDB1, DDB2, DDHD1, DDX41, DDX60L, DEDD2, DEGS1, DENND1B, DENND3, DESI1, DFFB, DGUOK, DIAPH1, DIMT1, DIP2B, DIPK1A, DLGAP4, DMAC2L, DMKN, DMRT1, DNAAF1, DNAJA2, DNAJB5, DNAJB6, DNAJC1, DNAL1, DNM1, DNMT1, DNMT3B, DNTT, DOCK2, DOCK6, DOCK8, DOK3, DPAGT1, DPH5, DPM1, DPP8, DRC4, DSCAM, DTX3, DTYMK, DUS1L, DUSP11, DUSP5, DYDC1, DYRK3, E2F2, EBNA1BP2, ECI2, ECPAS, EDEM1, EDF1, EFNA4, EGF, EGLN1, EGLN3, EHMT1, EIF1B, EIF2B3, EIF2B4, EIF3I, EIF3M, EIF4A2, EIF4A3, EIF5, ELK1, ELMO1, EMC8, EMID1, EMILIN1, EML5, ENDOD1, ENPP4, EPB41L2, EPB41L5, EPHA10, EPS15, ERCC1, ERGIC3, ERMP1, ESYT2, EXD2, EXOC2, EXOC5, EXOC8, EXOSC1, EXOSC4, EXOSC9, EYA3, EZR, F2RL3, FAABTP, FADD, FAF1, FAM117B, FAM149A, FAM168A, FAM184A, FAM216A, FAM217B, FAR1, FAR2, FARSB, FASTKD2, FBL, FBLN5, FBXL14, FBXL5, FBXO11, FBXO17, FBXO34, FBXO7, FBXW5, FERRY3, FGD3, FGF11, FGFR4, FIRRM, FKBP11, FNBP1, FOXJ2, FOXJ3, FRMD3, FRS3, FTO, FXR1, FXYD2, G6PC3, GADD45GIP1, GALK2, GALNT18, GATD1, GATM, GBP3, GCGR, GCSAM, GEM, GHR, GIGYF2, GIMAP7, GIN1, GLG1, GLOD4, GLRX2, GLRX5, GNAI2, GNB1, GNL3, GORAB, GORASP1, GOSR2, GPATCH2, GPC4, GPI, GPR18, GPRC5C, GPX4, GRM8, GSC, GSDME, GSTM2, GSTM4, GSTO1, GSTP1, GTF3C5, GYPC, GYS1, H3C1, HACL2, HASPIN, HAVCR2, HAX1, HCFC2, HCK, HDAC1, HDHD3, HDIP1, HECA, HES1, HGD, HIF1AN, HM13, HMGB3, HMMR, HNRNPA2B1, HNRNPH2, HNRNPM, HOMER1, HOXB4, HPRT1, HPS4, HPSE, HRH1, HS1BP3, HS2ST1, HS3ST1, HSBP1, HSD11B1L, HSF5, HSH2D, HTRA2, ID2, ID3, IDH2, IDS, IFFO1, IFI44, IFI44L, IFIT5, IFITM2, IFT46, IL15RA, IL18RAP, IL1R2, IL2RB, IL2RG, ILK, ILRUN, IMP3, IMPDH2, ING5, INPP4B, INPP5A, INPP5D, INTS14, INTS6, IP6K1, IPO4, IQGAP2, IQSEC1, IRAK3, IRF2BP2, IRF8, IRF9, ISCA2, ISG15, ISG20, ISY1, ISYNA1, ITCH, ITGA10, ITGA5, ITGAM, ITPRID2, JOSD2, JPT1, KATNAL2, KBTBD6, KBTBD7, KCND1, KCNK1, KCNN3, KCTD21, KCTD6, KDM3B, KIF15, KIF22, KIF3B, KIFAP3, KLC2, KLF10, KLF11, KLF6, KLHL21, KMT2E, KMT5B, KNTC1, KPNA5, KRABD3, KRCC1, KXD1, L3MBTL3, LACC1, LAMB1, LAMP3, LANCL2, LAPTM5, LARP1B, LAT2, LCE6A, LCOR, LETMD1, LGALS1, LIMK1, LIN7A, LMNB2, LNPEP, LNPK, LRG1, LRIG2, LRRC20, LRRC3, LRRC32, LRRC49, LRRC72, LRRC8D, LRTM1, LTA4H, LY96, LYAR, LYPD3, LZTFL1, MACO1, MAGEF1, MAML2, MAN1A1, MAN1C1, MAP1LC3A, MAP7, MAP7D3, MAPK9, MAPKAPK2, MARCKSL1, MAST3, MBTPS1, MCAT, MCEE, MCL1, MCM2, MCM3, MCOLN3, MCTP2, MEA1, MED28, MEGF9, MEI1, MEN1, METTL25B, METTL5, MFAP1, MFHAS1, MFN2, MFSD6, MGAT1, MIA3, MICOS10, MIIP, MIS18A, MKKS, MLEC, MLH3, MMAA, MMP24OS, MND1, MOB4, MOCS3, MOV10, MPG, MPI, MPP1, MPST, MRE11, MRPL11, MRPL12, MRPL3, MRPL34, MRPL39, MRPL4, MRPL46, MRPL55, MRPL58, MRPS35, MRPS9, MS4A3, MTA3, MTBP, MTCH2, MTERF3, MTHFD2, MTHFD2L, MTTP, MX1, MXD3, MXRA7, MYB, MYD88, MYH10, MYH9, MYO10, MYO1C, MYO1F, MYO6, MYO9A, NAA25, NAALADL1, NAGLU, NAV2, NBDY, NCF4, NCKIPSD, NCOA3, NDRG3, NDRG4, NDUFA13, NDUFAB1, NEDD9, NEK3, NELFCD, NETO1, NEXN, NFAT5, NFKB1, NFKBIB, NFYC, NGDN, NHLRC3, NME2, NOA1, NOL3, NOP56, NOP9, NOTCH1, NPAT, NPTN, NR1D2, NRDC, NTNG1, NTRK2, NUB1, NUDT17, NUDT18, NUDT21, NUFIP2, NUMB, NUP35, NUP62, NUP62CL, OAF, OAS1, OAS2, OASL, ODAD3, ODC1, OGDH, OGFOD1, OGFRL1, OPA1, OPN3, OPN5, OR7D2, OSBP, OSTC, OTUD1, OTUD3, OXSM, OXSR1, P2RX3, P2RY6, P3H2, P4HTM, PAK1, PALM2AKAP2, PANK1, PANX1, PAQR6, PARL, PARP12, PARP14, PARP16, PARP9, PATE3, PATJ, PATL2, PBDC1, PC, PCBD1, PCED1A, PCIF1, PCTP, PCYT2, PDCD10, PDCD4, PDE4B, PDHA1, PDHB, PDLIM1, PEAK1, PELI2, PEMT, PEX19, PFAS, PFDN4, PFDN5, PFKM, PFN4, PGAP2, PGBD1, PGK1, PGM5, PGS1, PHAX, PHF10, PHF11, PHF20L1, PHF23, PIAS4, PIF1, PIGH, PIK3R3, PIP4P2, PITPNM1, PIWIL4, PJA1, PKD1, PLAC8, PLCB2, PLD1, PLEKHA2, PLEKHG1, PLEKHO2, PLK4, PLOD3, PLXNA2, PML, PMVK, PNCK, PNPO, POC1B, POGLUT3, POGZ, POLD4, POLE4, POLR1C, POLR1D, POLR2H, POLR2I, POLR2K, POMC, POMT1, POMT2, POP1, POT1, PPFIA1, PPHLN1, PPIE, PPIL1, PPIL3, PPM1D, PPM1G, PPP1CA, PPP1R3B, PPP2CA, PPP2R1A, PPP2R2B, PPP3CA, PRCC, PRDM2, PRDX6, PRKCQ, PRKD2, PRKRIP1, PRMT2, PRMT2IP, PRMT6, PRPF4, PRR29, PRR7, PSMA4, PSMB1, PSMC3IP, PSMD7, PSME1, PSMG1, PTBP2, PTBP3, PTGIR, PTK2, PTMS, PTPN2, PTRH2, PTS, PTTG1IP, PUDP, PWP1, QDPR, QTRT2, RAB14, RAB24, RAB27A, RAB37, RAB40C, RAB7A, RAD51C, RAD51D, RAI1, RANBP6, RAP2C, RAPGEF1, RASAL3, RB1, RBAK, RBBP6, RBM14, RBM20, RBM23, RBM42, RBM43, RBPMS, RCBTB1, RECK, RELB, REM2, RER1, RERE, RFC2, RFC3, RFC5, RFESD, RFFL, RFTN1, RFX3, RGS1, RHOB, RIC3, RIC8A, RILPL2, RIPPLY3, RMND1, RNASEK, RNASEL, RNF130, RNF168, RNF207, RNF213, RNF34, RNF44, RPA1, RPAP3, RPL17-C18orf32, RPL22, RPL29, RPL3, RPL30, RPL34, RPL39L, RPL6, RPP25L, RPS11, RPS21, RPUSD4, RRAGB, RRS1, RSAD2, RSPH4A, RSU1, RTCB, RTEL1, RTKN, RTP3, RTP4, RUVBL1, RYK, SAFB2, SAMD9L, SAP18, SASH1, SCAMP4, SCARB1, SDHAF1, SDR42E1, SEC24C, SEC31A, SEC63, SELENOS, SEPTIN3, SEPTIN9, SERINC1, SETD2, SFR1, SGCA, SGO2, SH2D3C, SH3BP1, SH3GLB2, SH3KBP1, SHANK2, SHISA5, SHLD1, SIGMAR1, SIN3A, SIRT7, SIVA1, SLAIN1, SLAMF7, SLBP, SLC12A2, SLC15A3, SLC15A4, SLC20A2, SLC22A5, SLC25A12, SLC25A26, SLC25A3, SLC26A6, SLC2A2, SLC31A2, SLC35E1, SLC35F3, SLC39A10, SLC39A14, SLC39A3, SLC43A3, SLC44A2, SLC4A2, SLC4A4, SLC52A2, SLC6A16, SLC7A1, SLC7A6, SLC9A6, SLIRP, SLTM, SLU7, SMAP2, SMARCAL1, SMC4, SMYD5, SNAP25, SNAP47, SNAPC5, SNCAIP, SND1, SNRNP200, SNRNP35, SNRNP70, SNRPB, SNU13, SNX17, SNX2, SNX24, SNX30, SOAT1, SOX18, SP110, SP140, SPAG9, SPARCL1, SPATA7, SPECC1L, SPG21, SPG7, SPOPL, SPTBN1, SPTLC1, SRRM2, SSBP3, SSH1, SSR2, SSU72, ST6GAL1, ST6GALNAC4, ST8SIA4, STAMBP, STARD7, STAT1, STAT5B, STEAP2, STIM1, STIP1, STK17B, STK36, STX10, STX16, STX18, STX5, STYX, SUGP2, SUMO3, SUN1, SUOX, SURF4, SYF2, SYK, TAGLN3, TALDO1, TANGO2, TAOK2, TARS1, TATDN3, TCAIM, TCEAL8, TCFL5, TCIRG1, TCTN1, TCTN3, TEDC2, TENT4A, TES, TEX9, TGFB1I1, TGFBRAP1, TGIF2-RAB5IF, THEM4, THOC6, TIGD7, TIMM23, TKFC, TLCD5, TLNRD1, TLR1, TM2D1, TMA16, TMBIM6, TMED9, TMEM109, TMEM123, TMEM131L, TMEM134, TMEM163, TMEM203, TMEM208, TMEM209, TMEM245, TMEM268, TMEM38A, TMEM45A, TMEM62, TMEM68, TMEM9, TMOD2, TMSB4Y, TMUB1, TMUB2, TNC, TNFRSF21, TNFSF13B, TNIK, TNRC6B, TOP6BL, TP53INP2, TPT1, TRA2B, TRAF3IP2, TRAF6, TRAK1, TRANK1, TRAPPC13, TRAPPC2L, TREML2, TRIAP1, TRIM22, TRIM24, TRIM38, TRIM9, TRIR, TRMT10C, TSC22D1, TSGA10, TSHZ1, TSKU, TSLIG3C, TSN, TSNAX, TSPAN32, TUBB4B, TUBD1, TUSC1, TWNK, TXNDC16, TXNIP, TYK2, UBA1, UBAC2, UBALD1, UBASH3B, UBB, UBE2D4, UBE2G1, UBE2L6, UBQLN1, UBQLN2, UBR4, UCK2, UCKL1, UFSP1, UGGT1, UQCC1, USP1, USP22, USP3, USP46, UTP11, UVRAG, VASH1, VPS11, VPS13A, VPS13B, VPS28, VPS36, VPS39, WARS1, WDHD1, WDR19, WDR33, WRAP73, WSB1, YAF2, YPEL2, YWHAG, YWHAH, ZAP70, ZBED11, ZBED4, ZBTB35, ZC3H10, ZC3H12A, ZC3H4, ZC3HC1, ZCCHC18, ZDHHC16, ZDHHC17, ZDHHC21, ZFAND3, ZFY, ZFYVE21, ZFYVE27, ZMAT3, ZMYND8, ZNF181, ZNF189, ZNF200, ZNF211, ZNF23, ZNF235, ZNF236, ZNF254, ZNF268, ZNF280D, ZNF285, ZNF324B, ZNF347, ZNF358, ZNF365, ZNF415, ZNF430, ZNF439, ZNF470, ZNF493, ZNF507, ZNF559-ZNF177, ZNF570, ZNF585A, ZNF589, ZNF606, ZNF658, ZNF671, ZNF74, ZNF823, ZNF84, ZNF844, ZNRD2
Column: 41467_2019_13762_MOESM8_ESM.xlsx-Supplementary_Data_5-Unnamed_2
Caption: LBC1936 dataset, of which 237,291 display evidence for a significant interaction (ANOVA F-test FDR <0.0**5**)  Supplementary Data 5

Paper: PMC6969137 (part 9 of 11)
